Paper: PMC5816791
Source: Rummagene, which extracts columns of genes from supplementary tables. Genes are given as human symbols even where the study used another organism, and not in the table's order.

Column: Data_Sheet_1.DOCX-1-Table_S2_Forward_F_and_reverse_R_primers_for_quantitative_PCR_PCR_efficiency_and_coefficient_correlation_of_standard_curves
Caption: oil, 4.0% monocalcium phosphate, and 0.6% vitamin-mineral premix (Newman et al., 2017; Supplementary Table **S1**)  Click here for additional data file
Genes (21): ACACA ACADL ACTB B2M CYP7A1 FASN FFAR2 FFAR3 GAPDH GIP HMGCR HPRT1 LEP OAZ1 PPARG PYY SLC2A2 SLC5A1 SLC5A8 SREBF1 SREBF2
